Source: Rummagene, which extracts columns of genes from supplementary tables. Genes are given as human symbols even where the study used another organism, and not in the table's order.

Genes (560): ABCA1, ABHD8, ABTB3, ACAA2, ACP5, ACTRT2, ADAM11, ADAMTS15, ADAP1, ADAP2, ADARB2, ADCYAP1R1, ADGRF5, AGR3, AHCY, AHCYL2, AKAP8L, AKR1C2, AKR7L, ALPK3, ANG, ANKMY1, ANXA2, AP5B1, AP5Z1, APBA3, APEH, ARFGAP3, ARHGAP17, ARHGAP32, ARHGAP42, ARHGEF7, ARID5B, ARL9, ARPC5, ASF1B, ASNS, ASPSCR1, ASRGL1, ATAD2B, ATF6B, ATP5IF1, ATP6V0A4, ATXN10, ATXN7L3B, AZIN1, B4GALNT2, B4GALT7, BAZ1A, BCAS3, BCAT1, BCKDHB, BCL2, BDP1, BHLHA9, BHLHE41, BIN1, BLCAP, BNIP3, BRAF, BRIX1, BRSK2, BTBD17, BTNL3, BTRC, C19orf73, C1RL, C3, C6orf47, C7orf57, CACNA1G, CACNA1H, CALHM6, CALML3, CARD10, CASZ1, CCDC185, CCDC38, CCDC88A, CCND1, CCNK, CCSAP, CD19, CD2, CD247, CD5, CD6, CD79A, CDC25B, CDC42SE2, CDH22, CDHR1, CDO1, CELF5, CENPF, CEP164, CFAP61, CHD7, CHFR, CHRNA10, CHST1, CHST10, CIP2A, CITED2, CLEC4E, CLEC4F, CLPB, CLPSL2, CLSPN, CLXN, CNOT8, COCH, COL11A2, COLGALT2, COPS7B, COX16, CRIP3, CSMD1, CSTF2T, CTDNEP1, CTU1, CYB561, CYB5A, CYB5R5, CYP1A1, CYTH4, DCAF13, DCDC1, DDX39A, DDX46, DENND1A, DHODH, DHRS12, DHX8, DIP2B, DKKL1, DLG5, DLK2, DLX6, DNAH17, DNAI2, DNAJB2, DNAJC30, DOC2B, DOCK2, DPP3, DPYSL3, DTL, DUSP22, DVL1, DVL3, DYNC1H1, DYNC1LI1, DYRK2, DZIP1, E2F8, ECH1, EDNRA, EEF1A1, EEPD1, EIF4E2, EIPR1, ELOVL5, EMC1, EMSY, EOMES, EPB41L3, EPHB2, EPHB6, EPRS1, ERI2, ESR1, ETFB, EXD3, EXOC7, EXOSC9, FADD, FAM131C, FAM20B, FBLN7, FBXO28, FBXO34, FER, FGD2, FGF9, FLYWCH1, FNBP4, FNDC1, FOXF2, FOXK1, FOXO1, FOXR1, FRYL, FSTL4, GAB1, GADD45B, GAK, GATD1, GBA3, GINS3, GJD4, GLI3, GMIP, GMPPB, GNA15, GNAS, GP1BA, GPATCH4, GPHA2, GPR12, GPR6, GPR87, GRB2, GSDME, GUCA2A, GUCY2D, GXYLT1, H2AC15, H2AC21, H2BC17, H2BC21, H4C11, H4C3, H4C4, HAND1, HDDC3, HEMK1, HGFAC, HIBADH, HIPK1, HIPK4, HLA-DPA1, HLF, HOPX, HOXA11, ICA1L, ID3, IFFO1, IFRD2, IFT38, IGSF8, IHO1, IKZF3, IL17A, IL17RA, IL1B, IL23R, IL36RN, INA, INPP5J, IQCF6, IQCN, IRF1, IRF2BPL, KBTBD11, KCNJ1, KCNJ2, KCNJ3, KCTD5, KDM4A, KDM8, KIAA0040, KIF25, KIZ, KLF2, KLHL32, KLHL41, KLHL42, KMT5B, KPNA3, KRTAP21-1, LBR, LBX2, LEPR, LMX1A, LRATD2, LRMDA, LRP2, LRRC14B, LRRC39, LRRC58, LRRC70, LSM6, LY6G6D, LYPD1, LYSMD3, MAGI1, MAGOHB, MAP1LC3B, MAP2K4, MAP3K5, MAPK14, MAPKAPK5, MCM5, MCPH1, MED11, MED29, METRNL, METTL4, MEX3B, MGAT3, MGMT, MINDY2, MMP17, MOAP1, MPV17, MRAP, MRC2, MRNIP, MRPL24, MRPL33, MRPS18B, MSANTD1, MTERF1, MTERF4, MTOR, MTRES1, MXD4, MXRA8, MYADM, MYH11, N4BP1, NAA15, NAE1, NANOG, NAV1, NCKAP5, NDUFB2, NDUFS5, NDUFS6, NECTIN3, NET1, NFATC3, NHLRC4, NID2, NIPA2, NKAIN1, NKX2-1, NKX2-3, NKX2-5, NKX2-8, NOA1, NOM1, NOTCH3, NOTCH4, NPR1, NPS, NR3C1, NTF3, NTM, NUCKS1, OAT, ODC1, OR9A4, OSBPL6, OSBPL8, PABIR1, PACS2, PAIP2B, PALD1, PAPOLB, PARP12, PCDHGA12, PCTP, PDCD5, PDIA6, PEX11A, PGAM5, PGS1, PHF1, PHF14, PHF3, PHKG2, PHLDA1, PIAS1, PIERCE1, PINX1, PITX1, PKN2, PLA2G4A, PLAC8, PLCL1, POLE2, POU4F3, PP2D1, PPEF2, PPP2R2D, PRADC1, PRDM1, PRDM15, PRDX1, PRMT9, PROKR2, PRSS38, PSMC3, PSMD3, PTGS2, PTP4A3, PTPRS, PTS, PURG, RAB2B, RAB3A, RAB5B, RABEP1, RAI1, RARG, RASA3, RASGRP2, RASSF2, RBFOX3, RBM12, RBM19, RBM34, RBM4B, REPIN1, RFLNA, RFX5, RFX8, RGS18, RGSL1, RHBDD3, RIMBP2, RIPK4, RMDN2, RPP21, RPSA, RUNDC1, S100A10, S100Z, SALL3, SECISBP2L, SEMA3A, SEMA4C, SEPTIN4, SETD4, SEZ6L, SFRP1, SGCB, SH3PXD2A, SIK2, SIN3A, SLC15A1, SLC22A25, SLC25A30, SLC25A42, SLC25A44, SLC30A8, SLC35E2B, SLC38A1, SLC39A10, SLC45A4, SLC4A11, SLC6A3, SLC6A5, SLC6A9, SLC7A5, SMAD3, SMARCAD1, SND1, SNF8, SNRNP48, SNX14, SNX19, SOX14, SOX21, SPP1, SPRY2, SRR, SSBP3, SSTR2, ST6GAL1, ST8SIA4, SYT6, TAP2, TBL1XR1, TCF19, TCF7L2, TCIRG1, TEC, TEX9, TFAM, TFCP2L1, TFG, THBS2, TIMP3, TIPE3, TLE4, TM4SF4, TMA16, TMED5, TMEM205, TMEM240, TMEM242, TMEM62, TMEM63A, TMEM63C, TMEM79, TMEM8B, TMEM91, TNIP2, TNKS, TOB1, TOMM6, TPO, TRANK1, TRAPPC5, TRIM2, TRIM27, TRIM46, TSSK2, TTC34, TTPA, TUBG2, TWIST1, TXNDC5, TXNIP, UBE2B, UBE2D2, UHRF1, UPF1, UQCR10, UTF1, VDAC3, VEZF1, VWA5B2, VWA8, WASF2, WDR26, WDR27, WDR74, WDR76, WHR1, XPNPEP1, XRCC3, XTBD1, YKT6, ZCCHC3, ZDHHC14, ZDHHC19, ZFAND6, ZFYVE27, ZIM2, ZNF233, ZNF322, ZNF337, ZNF354A, ZNF366, ZNF416, ZNF438, ZNF474, ZNF528, ZNF638, ZNF678, ZNF706, ZNF721, ZNF750, ZNF764, ZNF776, ZNHIT6
Column: supp_gr.169011.113_Supplemental_Table_25.xlsx-ST25-Unnamed_4
Caption: Supplemental Material

Genes (1460): AACS, AANAT, ABCG4, ABHD5, ABHD8, ABI1, ABLIM2, ABLIM3, ABR, ABTB1, ACAP3, ACBD3, ACBD6, ACOT11, ACOT13, ACSF3, ACTC1, ACTN1, ACTN2, ACTN3, ADAMTS1, ADAMTS16, ADAMTSL5, ADAP1, ADAT1, ADCY9, ADGRA1, ADGRL2, ADI1, ADM, ADNP, ADORA1, ADPRHL1, AFAP1, AFF1, AGAP1, AGFG1, AGFG2, AGPAT2, AHR, AIRIM, AJAP1, AK5, AKAP12, AKAP3, AKAP8, AKAP8L, AKR1E2, AKT1, AKTIP, ALDH3A1, ALLC, ALOX5AP, ALS2CL, AMPD2, AMPD3, AMPH, AMZ1, ANAPC7, ANGPT2, ANKDD1A, ANKFY1, ANKRD10, ANKRD11, ANKRD2, ANKRD33B, ANKRD39, ANKRD44, ANKS4B, ANO4, ANP32E, ANXA4, AP2A2, AP5Z1, APAF1, APBB3, APMAP, APOL1, AQP12A, AQP9, ARHGAP1, ARHGAP21, ARHGAP23, ARHGAP26, ARHGAP27, ARHGDIG, ARHGEF10, ARHGEF16, ARHGEF2, ARHGEF28, ARHGEF7, ARID1B, ARID5A, ARID5B, ARRDC2, ARRDC3, ARTN, ASB13, ASB2, ASB6, ASCC1, ASPNAT, ASPRV1, ASXL1, ATG7, ATP11A, ATP2A1, ATP6V0A1, ATP6V0A4, ATPAF2, ATXN7L1, AUH, AUTS2, AVPI1, AXIN1, B3GALT1, B3GLCT, B3GNT5, B4GALNT4, BAIAP2, BARHL1, BCAN, BCAR1, BCAT2, BCDIN3D, BCL2, BCL6, BCO1, BDH1, BEAN1, BEND5, BFSP2, BGLAP, BHLHE41, BICRAL, BLCAP, BMP8A, BMPER, BMPR1A, BNC2, BOLL, BORCS5, BRD9, BRF2, BRI3, BRICD5, BRMS1L, BRSK1, BRSK2, BSG, BTAF1, BTBD16, BTN3A1, BTN3A2, BUD31, C15orf62, C19orf81, C1QL1, C1QTNF5, C1orf105, C1orf21, C2CD2, C2orf42, C6orf118, C6orf89, C8orf58, CAB39L, CABP1, CABP7, CACNG5, CADPS2, CALCOCO2, CAMK2D, CAMK2G, CAMKK2, CAPG, CAPN13, CARD11, CARHSP1, CARMIL2, CARS1, CASZ1, CBLN2, CBX4, CCDC167, CCDC177, CCDC185, CCDC32, CCDC33, CCDC34, CCDC57, CCDC83, CCDC93, CCDC9B, CCK, CCNY, CCR1, CCSER2, CCT6B, CD109, CD274, CD34, CD47, CD9, CDA, CDADC1, CDC42EP3, CDCP1, CDH22, CDH24, CDH5, CDK5R1, CDK6, CDKL1, CDKN1A, CDRT15, CEBPD, CEND1, CENPV, CEP135, CEP192, CEP250, CETN3, CFAP251, CFAP69, CFAP74, CHAC2, CHD5, CHD6, CHDH, CHGA, CHI3L1, CHIT1, CHML, CHMP1A, CHMP6, CHRAC1, CHRNA2, CHRNA7, CHST10, CHST12, CHST15, CHST3, CHST4, CIBAR2, CITED2, CIZ1, CLCC1, CLCN7, CLDN14, CLDN20, CLEC2L, CLEC3B, CLIC4, CLIP3, CLPB, CLSTN1, CLSTN3, CLU, CMYA5, CNDP1, CNNM2, CNST, CNTN2, COL11A1, COL18A1, COL21A1, COL23A1, COL2A1, COL4A1, COL5A2, COL9A1, COL9A3, COPS9, CORO1C, CPEB4, CPLX1, CPLX3, CPNE4, CPOX, CPSF4L, CRACR2A, CREB5, CRISPLD2, CRYAB, CRYGA, CSF1R, CSF3, CSGALNACT1, CSNK1D, CSRP1, CTDP1, CTNND1, CTSL, CTTN, CTTNBP2NL, CXCR6, CYB5B, CYFIP2, CYP4F3, CYTH3, DAB2IP, DACT2, DAZAP2, DBX1, DCAF4L2, DCTD, DDHD1, DDIT4, DDX10, DDX17, DDX24, DENND3, DGKG, DGKZ, DHRS2, DHRS3, DHRS7C, DHX40, DHX58, DIP2A, DIP2C, DIPK1A, DIXDC1, DKK1, DKK3, DLEC1, DLG1, DNAAF5, DNAH11, DNAI1, DNAI7, DNAJA2, DNAJC28, DOC2A, DOCK4, DPF3, DPH3, DPP4, DPP6, DPYSL2, DPYSL4, DRD1, DRD2, DROSHA, DST, DTNBP1, DTYMK, DUSP8, DYNC1H1, DYNC2I1, DYSF, E2F1, EBF1, EBLN2, ECI2, ECM1, EDEM1, EDN2, EED, EEF2KMT, EFNA1, EFR3A, EGFL8, EHD3, EHF, EIF2AK1, EIF2D, EIF4G1, EIPR1, ELAPOR2, EMC3, EMC7, EMILIN3, EMX1, ENC1, ENDOD1, ENDOU, ENO4, ENOX1, ENPP2, ENPP6, ENTREP3, EPB41L3, EPHB6, EPHX3, EPS8L3, ERAP2, ERCC4, ERGIC2, ERGIC3, ERICH1, ERLN, ESYT2, ETNK2, ETS1, EVA1B, EVL, EXOC3, EXTL3, EZH1, F5, F7, FAAP20, FAIM2, FAM131A, FAM131B, FAM133B, FAM13C, FAM161A, FAM20C, FAM50B, FAM53B, FAM78A, FAN1, FANCD2OS, FANK1, FAP, FAT3, FAXDC2, FBLN7, FBN1, FBRSL1, FBXL14, FBXO2, FBXO44, FCHO1, FCHSD2, FEZ1, FEZ2, FGF1, FGF18, FGFBP2, FGFR2, FGGY, FHIP1A, FHL2, FKBP1B, FKBP5, FLOT1, FLRT1, FMN1, FMNL2, FMNL3, FNIP2, FOXA1, FOXK2, FOXL1, FOXP1, FRK, FRMD1, FRMD4A, FRY, FSCN1, FSCN3, FSTL4, FTH1, FXYD3, FXYD4, FXYD6, FYB1, FZD7, G2E3, GAB1, GABBR1, GABRA5, GABRD, GADD45B, GAK, GALNT18, GALNT2, GALNT6, GALNT9, GAP43, GAPDH, GAS1, GAS2, GATA3, GBX1, GBX2, GCNT4, GDF7, GDI2, GDPD4, GEM, GET4, GGA2, GIGYF1, GJB5, GLOD4, GLP2R, GLRA1, GLRX, GLRX3, GLYATL2, GLYR1, GNAI3, GNB2, GNMT, GNPTG, GOLGA3, GPANK1, GPATCH2L, GPBAR1, GPER1, GPIHBP1, GPR148, GPR26, GPR3, GPR35, GPR62, GPR68, GPRC5B, GPSM3, GRAMD1B, GRB7, GRHL2, GRHL3, GRIN1, GRK3, GRM2, GRN, GSE1, GSG1L, GUCA1C, GUK1, GXYLT2, GYG1, H2BC5, H6PD, HACD3, HACL1, HADH, HAPLN4, HBG2, HDAC11, HDAC7, HDGFL1, HEXB, HGD, HGS, HHIPL2, HILPDA, HIP1R, HK1, HMGB2, HMOX1, HMOX2, HNRNPH1, HNRNPK, HNRNPL, HNRNPLL, HOMEZ, HPN, HRH1, HRH3, HS3ST1, HS3ST4, HSD17B4, HSPA12A, HSPB8, HTR2A, HTR3A, HTRA1, ICE1, ICE2, ID2, IDI2, IFFO1, IFIT1, IFIT2, IGFBP1, IGFBP5, IGSF21, IGSF22, IGSF9B, IL12A, IL12RB1, IL17C, IL18BP, IL1R1, IL2RA, IL6R, ILDR1, ILRUN, INMT, INO80D, INPP5A, INSM1, INSYN2A, INTS1, IP6K1, IQCE, IQCH, IRF1, IRF2, IRF4, IRF8, IRX4, ISCU, ISLR, ITGA2B, ITGA4, ITGB1, ITGB7, ITIH4, ITPKB, ITPRID2, ITPRIPL1, JAG1, JAG2, JAKMIP3, JAM3, JDP2, JMJD4, KANK2, KAT2A, KATNAL1, KBTBD11, KCNA2, KCNAB2, KCNC1, KCND3, KCNF1, KCNJ11, KCNJ12, KCNK10, KCNK9, KCNMA1, KCNN2, KCNN3, KCNRG, KCNS1, KCNS3, KCNT1, KCTD6, KDM2B, KHDRBS3, KIAA1549, KIAA1614, KIF13A, KIF21B, KIF26B, KIF5B, KIT, KL, KLC2, KLF10, KLF11, KLF12, KLF2, KLHDC4, KLHDC8A, KLHL2, KLHL21, KLHL26, KLHL29, KLHL32, KLHL5, KLK10, KLK5, KMT5B, KRIT1, KRT4, KRT5, KRT9, KRTAP3-1, KYNU, LAMA4, LAMB4, LARP1B, LBH, LBP, LDB3, LDLR, LDLRAP1, LEMD1, LEPR, LFNG, LGALS12, LHX1, LIMK1, LIMK2, LIPE, LLGL1, LMF1, LOXHD1, LPAR5, LPCAT3, LPIN1, LRCOL1, LRIG1, LRIG3, LRP12, LRRC10B, LRRC27, LRRC4, LRRC43, LRRC4B, LRRC4C, LRRC8D, LRRK2, LTB, LTB4R2, LUZP1, LY6G5C, LYNX1, LZTS1, LZTS3, MACF1, MACROH2A1, MAD1L1, MAD2L1, MAF, MAFA, MAFK, MAGEL2, MAMDC2, MAML1, MAN1C1, MAN2A1, MAP1LC3B, MAP1S, MAP2K2, MAP2K4, MAP3K14, MAP3K2, MAP4K4, MAP7D1, MAPK11, MAPK13, MAPK8IP2, MAPK8IP3, MAPRE1, MARF1, MAST1, MBNL2, MBOAT1, MBP, MC1R, MCAM, MCF2L, MCHR1, MCM5, MDGA2, MDM4, MESD, METRNL, MFHAS1, MFSD6, MGAT5, MGRN1, MICAL2, MIDN, MIF, MINDY4, MKI67, MKLN1, MKNK2, MKS1, MLIP, MLXIP, MMD, MMP17, MMP3, MN1, MOGS, MPC1, MPHOSPH6, MPP7, MR1, MRFAP1, MRGBP, MRGPRF, MRGPRX4, MRM1, MROH1, MRPL23, MRPL28, MRPL3, MRPL47, MRPS18A, MRPS18B, MRPS23, MRTFA, MSI2, MTERF2, MTERF4, MTHFD2L, MTMR11, MTSS1, MUC6, MVK, MX1, MXRA7, MYBPH, MYEOV, MYLK, MYOD1, MYOM2, MYOM3, MYOZ3, N4BP2, NAA38, NAGLU, NANOS1, NARS2, NAT10, NAV1, NCAPD3, NCCRP1, NCEH1, NCLN, NCOR2, NDEL1, NDST2, NDUFAF8, NDUFB7, NDUFS5, NDUFV2, NEDD9, NEFL, NEK2, NEK9, NELL2, NENF, NES, NEURL1, NEURL1B, NEUROG1, NFATC1, NFE2L1, NFIA, NFIC, NFRKB, NHLH2, NHLRC3, NHSL3, NKIRAS1, NKPD1, NKX2-8, NKX6-2, NME9, NMT2, NMUR1, NNMT, NOAZFP, NOC4L, NOL4L, NOTUM, NPBWR2, NPDC1, NPHP1, NPHP4, NPSR1, NR1H4, NR3C1, NR3C2, NRAS, NRIP1, NRP1, NRXN3, NSD3, NT5C1A, NTM, NTN3, NTPCR, NUAK1, NUAK2, NUDT16L1, NUFIP1, NUP210, NXPH3, OAS3, OAZ2, OCA2, OGDHL, OLFM1, OLFML2B, OPA1, OPCML, OPN4, OPRD1, OPRK1, OPRM1, OR5B21, OR9A2, OTUD7A, OTULINL, OXLD1, OXSM, P2RX3, P2RX4, P2RX7, P2RY13, PABPC3, PALLD, PANK4, PARM1, PARN, PARP10, PARVG, PASK, PCBD1, PCDH1, PCGF3, PCK2, PCNT, PCSK4, PCSK6, PDCD2L, PDE2A, PDE6B, PDGFA, PDLIM1, PDXK, PDZRN3, PEAK1, PEBP1, PEBP4, PEMT, PFKFB3, PFKL, PFKP, PFN1, PGBD5, PGBDF, PHF1, PHYHIP, PHYKPL, PIEZO1, PIGP, PIK3IP1, PIK3R1, PIK3R2, PIK3R3, PINX1, PIP4K2A, PITPNC1, PITX1, PJA2, PKDCC, PKLR, PKN1, PLA2G2A, PLA2G2E, PLA2G6, PLAAT2, PLB1, PLCD4, PLEKHA1, PLEKHA6, PLEKHB1, PLEKHF1, PLEKHG3, PLXDC1, PLXNA1, PLXNC1, PMEPA1, PNPLA6, PNPT1, PODXL, POLR3B, POMGNT2, POMP, POU2AF3, POU3F2, PPARGC1A, PPFIA4, PPIF, PPP1CA, PPP1R14A, PPP1R15B, PPP1R16B, PPP1R1B, PPP1R37, PPP1R8, PPP2R2C, PRAG1, PRAP1, PRDM14, PRDM2, PRELP, PREP, PRKAB1, PRKCA, PRKCZ, PRR3, PRR5L, PRRC1, PRRC2B, PRRT2, PRXL2B, PSCA, PSMG3, PSORS1C1, PTCD3, PTGER1, PTGER4, PTH1R, PTH2R, PTK2B, PTN, PTPN4, PTPN5, PTPRK, PTPRS, PTPRZ1, PWWP2B, PXDC1, QPCT, RAB10, RAB11FIP5, RAB12, RAB35, RAB37, RAB3IP, RAB43, RAB6B, RABAC1, RALB, RAMP1, RANBP3, RANBP3L, RAP1GAP2, RAPGEF1, RARG, RASA3, RASD1, RASGRP3, RASSF5, RBFOX1, RBM4B, RBP7, RBPJL, RBPMS, RCAN2, RCBTB1, RCOR2, RDM1, REEP1, REPIN1, RETREG1, RETREG2, RFLNA, RFPL3, RFPL4B, RGL4, RGMA, RGS17, RGS7, RHBDL1, RHBDL3, RHOBTB2, RHOBTB3, RHOT2, RIMS1, RIN2, RIPK4, RIPOR1, RMI1, RMI2, RNASE1, RNASEH1, RND3, RNF11, RNF112, RNF126, RNF133, RNF166, RNF182, RNF212, RNF24, RNF26, RNF34, RNGTT, RNH1, RNLS, RORA, ROS1, RP1L1, RPAP1, RPH3A, RPL37A, RPN1, RPP40, RPS15, RPS17, RPS6KA1, RPS6KA2, RPTOR, RPUSD1, RSKR, RTKN2, RTN4, RTN4RL1, RUFY1, RUNX3, S100A1, S100A2, S100Z, SACS, SALL3, SASH1, SBF1, SCAND3, SCAP, SCARA3, SCCPDH, SCD5, SCG2, SCGB3A1, SCN11A, SCN1B, SCN2B, SCOC, SCRIB, SCYL3, SDCBP2, SDHAF1, SDHC, SECTM1, SEMA4C, SEMA5A, SENP5, SERAC1, SERF2, SERGEF, SERP2, SERPINA3, SERPINA5, SERTAD2, SETBP1, SETD6, SFSWAP, SFXN4, SFXN5, SGCE, SGK1, SH2B3, SH3BGRL3, SH3BP1, SH3BP4, SH3D19, SH3GLB1, SH3PXD2A, SH3PXD2B, SH3RF1, SH3TC2, SHANK2, SHC1, SHH, SHISA2, SHISA9, SIGLECL1, SIRAL2, SIRT7, SIVA1, SIX4, SKI, SKOR1, SLC12A5, SLC13A3, SLC16A3, SLC16A6, SLC16A7, SLC16A8, SLC17A7, SLC20A1, SLC22A4, SLC25A10, SLC25A33, SLC25A48, SLC25A52, SLC26A9, SLC2A4RG, SLC34A1, SLC35A4, SLC35E1, SLC38A10, SLC38A11, SLC39A13, SLC39A7, SLC45A1, SLC45A4, SLC46A3, SLC5A10, SLC5A11, SLC60A1, SLC66A2, SLC6A1, SLC6A12, SLC6A4, SLC6A7, SLC71A1, SLC75A1, SLC7A1, SLC7A5, SLC7A8, SLC9B2, SLCO3A1, SLX4IP, SLX9, SMAD7, SMARCC2, SMARCD2, SMIM1, SMIM18, SMIM5, SMNDC1, SMOC2, SMTNL2, SNAPC1, SNAPC4, SND1, SNORC, SNPH, SNRNP27, SNRPD3, SNRPE, SNX16, SOFU1, SOHLH1, SORBS3, SORCS1, SORT1, SOWAHA, SOX1, SOX8, SPARCL1, SPATA12, SPATA20, SPATA33, SPC24, SPEG, SPOCK2, SPON1, SPSB1, SRCIN1, SREBF1, SRGAP1, SRP9, SRSF5, SSH1, ST14, ST3GAL6, ST7, STARD3, STARD5, STC2, STEAP1B, STK24, STK38L, STK40, STOML1, STON2, STOX2, STX1A, STXBP6, SUGP1, SULT1C4, SUOX, SUPT3H, SUSD2, SUSD5, SUSD6, SYNE3, SYNJ2, SYNM, SYPL1, TACC1, TACR2, TACR3, TAGAP, TAP2, TARP, TBC1D10C, TBC1D16, TBC1D7, TBCD, TBPL1, TBX3, TCF12, TCF15, TCF24, TCF25, TCF7L2, TEDC1, TELO2, TENT4B, TESC, TEX29, TFF3, TGFB3, TGIF1, TGM3, THRA, TINCR, TJP1, TKT, TM2D3, TMBIM1, TMED3, TMEM100, TMEM132E, TMEM135, TMEM154, TMEM158, TMEM163, TMEM179, TMEM18, TMEM200B, TMEM204, TMEM214, TMEM229A, TMEM233, TMEM240, TMEM242, TMEM244, TMEM40, TMEM63A, TMIGD1, TMOD3, TMTC1, TMX3, TNFAIP6, TNFRSF1A, TNFRSF1B, TNFRSF21, TNFRSF25, TNFSF13, TNFSF13B, TNFSF18, TNFSF9, TNIP2, TNK2, TNNT2, TNRC6A, TNS3, TOB2, TOLLIP, TOR1AIP2, TP53AIP1, TPCN2, TPD52, TPM1, TPST1, TRAF7, TRAK1, TRAPPC10, TRAPPC9, TREX1, TRIB1, TRIM2, TRIM22, TRIM26, TRIM56, TRIM62, TRMT44, TRMT61A, TRPM4, TSC22D4, TSEN2, TSHZ3, TSNARE1, TSPAN1, TTC39A, TTC8, TTLL11, TTLL5, TTYH3, TUBB, TUBGCP5, TULP1, TYW5, U2AF2, UBASH3B, UBE2E1, UBE2E3, UBE2K, UBE2L6, UBE2Q1, UBE3D, UBE4B, UBR4, UBXN10, UNC5D, UPF1, USF3, USP20, USP22, USP31, USP42, USP47, USP54, UST, UTF1, UTP18, VAMP3, VARS1, VGLL4, VIT, VPS18, VPS37B, VPS53, VWA1, VWA3A, WDCP, WDFY3, WDR17, WDR45B, WDR46, WDR49, WEE1, WFDC1, WFIKKN1, WFS1, WIPI2, WNT11, WNT3, WNT7A, WSCD1, WSCD2, XPNPEP1, XRCC1, YPEL2, YPEL5, YTHDC2, ZBTB17, ZBTB2, ZBTB46, ZBTB47, ZBTB7C, ZC3H12D, ZC3H4, ZDHHC22, ZFAND2A, ZFAND3, ZFP36L1, ZFP62, ZFYVE21, ZMYND11, ZNF117, ZNF280A, ZNF30, ZNF350, ZNF366, ZNF382, ZNF444, ZNF513, ZNF524, ZNF532, ZNF536, ZNF721, ZNF750, ZNF827, ZNF92, ZRANB2, ZYX, ZZZ3
Column: supp_gr.169011.113_Supplemental_Table_5.xlsx-Neuron-Unnamed_4
Caption: Supplemental Material

Genes (33): ACOX3, ANAPC7, BCO1, CALCOCO2, CEP250, CRYAB, CSRP1, FAM53B, FBXL18, FGFR2, H2BC5, HSPB2, KLHDC8A, MAST3, MBP, MYRF, NAV2, PALLD, PCSK6, PDGFRB, RGS17, RHOT2, RIN2, RPTOR, SASH1, SH3PXD2A, SKI, SMARCD2, SYNJ2, THRA, TMTC1, WDR90, ZNF365
Column: supp_gr.169011.113_Supplemental_Table_6.xlsx-ST6-Unnamed_2
Caption: Supplemental Material

Genes (1014): AAAS, AAMP, AAR2, ABCC12, ABHD11, ABL1, ABL2, ABLIM2, ACOT13, ACP4, ACSBG2, ACTG1, ACTR1B, ADAM12, ADAMTS14, ADAMTS2, ADAMTS7, ADAMTSL5, ADCK1, ADCY9, ADGRB1, ADGRD1, ADI1, ADRA1A, ADRA2C, AEBP1, AEN, AFAP1, AGAP1, AGTR1, AGTRAP, AHDC1, AKAP8L, ALKAL1, ALKAL2, AMER3, AMN, ANKLE2, ANKRD26, ANKRD30B, ANKRD33B, ANKRD55, ANKRD63, ANO1, ANO3, AP5Z1, APC2, APPBP2, ARF1, ARHGAP12, ARHGAP23, ARHGAP39, ARHGAP44, ARHGAP45, ARHGEF16, ARHGEF17, ARHGEF4, ARL4D, ARPC5, ARRB1, ASAP3, ASB18, ASPDH, ASPNAT, ASZ1, ATAD2B, ATF6B, ATG2A, ATG9B, ATM, ATP11A, ATP5MF-PTCD1, ATP5MG, ATP6V0C, ATP8B3, AURKC, B3GALT4, B3GAT1, B3GLCT, B3GNT2, BAIAP2L1, BANP, BARX1, BCAR1, BCL9L, BEND7, BLVRB, BMP3, BMPER, BRF1, BTNL9, C11orf87, C12orf43, C12orf75, C12orf76, C14orf180, C16orf82, C19orf12, C1QA, C1QTNF2, C1orf162, C1orf56, C2orf42, C3, C5orf52, C5orf63, C6orf62, C8orf82, CA10, CABP7, CACHD1, CACNA1B, CACNA1E, CACNA1H, CACNB2, CACNG3, CALCR, CALHM2, CALML6, CALR3, CAPN11, CAPN8, CAPRIN1, CASS4, CASZ1, CATSPERQ, CAVIN3, CBARP, CBL, CBLN2, CBX3, CCDC148, CCDC185, CCDC198, CCDC60, CCDC89, CCK, CCND2, CCNE1, CCSER2, CD40, CD81, CDC16, CDCA2, CDH22, CDH24, CDK20, CDK5R1, CDKN2C, CEACAM20, CEBPD, CEBPZ, CELSR3, CENPK, CEP164, CEP72, CFAP410, CFAP53, CFAP74, CFLAR, CGA, CHCHD4, CHCHD6, CHD6, CHMP1A, CHMP4B, CHMP6, CHRNB2, CHST12, CHST8, CIB2, CILP2, CIMIP2C, CLDN12, CLDN20, CLDN23, CLEC2L, CLEC3A, CLMP, CLPTM1L, CLSTN1, CMBL, CNFN, CNTNAP2, COBL, COG5, COL9A2, COMMD7, COPS8, COX6C, COX8C, CPLX1, CPLX2, CPNE4, CPNE8, CPXM2, CPZ, CRB1, CRCT1, CREBBP, CRELD2, CRTAC1, CSF3R, CSRNP2, CTCFL, CTDP1, CUL2, CX3CR1, CXCR5, CYB5R4, CYFIP1, CYP2W1, CYP46A1, DACT2, DCAF4, DCAKD, DDI2, DDIT4, DDX23, DEFA5, DEFB118, DEK, DEPTOR, DERL1, DESI2, DIO2, DIO3, DIP2C, DKK1, DLEU7, DLGAP3, DLL1, DLX5, DMAP1, DMKN, DMRTA2, DMRTB1, DNAH14, DNAH7, DNAJB13, DNAJC15, DNER, DOK2, DPEP1, DPP6, DPPA4, DPYSL4, DSP, DYNC1I1, EBF1, EBF2, EBF3, EDN2, EFNA5, EFNB2, EGFLAM, EGFR, EGR2, EGR4, EIF2A, EIF3F, EIF3L, EIF4A2, EIF4G1, ELF3, ELFN1, ELMO1, EML4, EN1, EN2, ENDOV, ENGASE, EPB41, EPC2, EPHA10, EPHA4, ERBB4, ERN1, ESPNL, ESR1, ESRP1, EXOC1, EYA4, F7, FAM114A2, FAM120AOS, FAM131A, FAM43B, FAM76A, FAM81A, FANK1, FAT1, FBRSL1, FBXO21, FEM1C, FEZ1, FEZF2, FGF3, FGF8, FHIP1A, FHIT, FIGN, FKBP5, FLRT2, FOXC1, FOXF1, FOXI1, FOXJ3, FOXK1, FPGT-TNNI3K, FRAS1, FRAT2, FRMD6, FUCA2, FURIN, FUT9, G6PC2, GABRA5, GABRB2, GABRD, GABRG3, GADD45B, GAK, GAL, GALNT14, GALNT7, GALNT8, GALNT9, GAS2, GATA4, GATA6, GBX2, GET1, GHSR, GINM1, GJB2, GJB6, GJD3, GLIPR1L1, GLIS2, GLT1D1, GMPR, GNG7, GOLGA7B, GOLM2, GON4L, GORASP2, GPD1, GPIHBP1, GPNMB, GPRC5C, GRAMD2B, GREB1L, GREM1, GREM2, GRIK4, GRIN2A, GRK1, GRM4, GSG1L, GSTA3, GSX2, GTF2IRD1, GXYLT2, GYPA, HADHB, HAMP, HAS1, HCN4, HDAC9, HDLBP, HELZ, HES3, HGS, HHIPL1, HIF1AN, HK2, HLA-DMB, HLA-DQB2, HLA-E, HMGA1, HMGCR, HOXA2, HOXA7, HOXC11, HOXC4, HOXD3, HOXD9, HPCA, HPS4, HPSE2, HS3ST2, HSD17B1, HSD17B12, HSD17B13, HSD17B6, HSP90AA1, HSP90AB1, HTR1A, HTR1B, HTR2A, HTR3D, HTR7, HTRA1, HVCN1, ICA1L, ICAM5, IDUA, IGF2, IGF2R, IGFBP7, IGSF11, IGSF8, IGSF9B, IL16, IMMP2L, INCENP, ING4, INO80C, INSRR, IRX1, IRX4, IRX5, ITGA11, ITGB8, JAKMIP3, JPH2, KANK3, KBTBD12, KBTBD13, KCNA4, KCNB1, KCNC1, KCNF1, KCNG2, KCNH1, KCNIP3, KCNK10, KCNK3, KCNS3, KCP, KDM3B, KDM4B, KIAA1191, KIF5A, KIF5C, KIF7, KIFC3, KIRREL2, KLC1, KLF10, KLHDC4, KLHL1, KLHL36, KLHL40, KLK13, KLK4, KLRG2, KMT5C, KNDC1, KRABD1, KRR1, KRT5, KRTAP10-12, LACTB2, LAG3, LAMB1, LAMC2, LANCL2, LCE3E, LDB2, LDLRAD2, LDLRAP1, LEPR, LFNG, LGI1, LGMN, LHX1, LIPC, LMF1, LMTK3, LONRF1, LOXL2, LRCH1, LRFN3, LRFN5, LRP2, LRRC10B, LRRC3, LRRC55, LRRC8E, LRRFIP1, LRRTM1, LRRTM3, LSMEM2, LTBP3, LTBP4, LYPD1, LYPD3, LYPD4, LYPD5, MAB21L2, MAB21L4, MAJIN, MANEA, MAP1B, MAPKAPK2, MAPKAPK5, MARK1, MARVELD3, MATCAP2, MC1R, MCF2L, MED16, MED27, MED9, MEFV, MEIG1, MEIS2, METRNL, METTL15, MEX3B, MEX3D, MGAT4C, MGAT5B, MICALL2, MIEF2, MIEN1, MKI67, MMP17, MMP23B, MNT, MOBP, MROH5, MROH6, MRPL14, MRPS17, MRPS18B, MRPS35, MSC, MTCL1, MTCL3, MTMR12, MTNR1A, MUC5B, MYCBP, MYH14, MYH6, MYOM2, NAA60, NALF1, NARS2, NCKAP5, NCMAP, NCOA4, NCOR2, NCS1, NDN, NDRG3, NDUFA12, NDUFAF8, NEK1, NEURL1B, NEURL3, NFX1, NFXL1, NGDN, NHLH2, NKX6-2, NKX6-3, NME3, NMUR1, NNT, NOC4L, NOG, NOS1, NOTO, NOXA1, NPPB, NPTX2, NR1H4, NR2E1, NRG2, NRTN, NRXN3, NSG1, NSMAF, NSMCE3, NSUN7, NT5C, NTN1, NUP214, NWD2, NYAP1, ODC1, OLFML2A, OLFML2B, OLIG3, ONECUT1, OPCML, OR10H3, OR11A1, OR1M1, OR4E2, OR4M2, OR51E2, OR52M1, OR5D18, OR8S1, OR8U8, ORM1, OSBPL1A, OSR1, OTOP3, OTOS, OTUD4, OTUD7B, OTULIN, OXTR, PAAF1, PAPPA2, PARD3, PARD6B, PARP15, PATE4, PAX6, PAX7, PBK, PCBP3, PCDH1, PCDH10, PCDHA1, PCDHA12, PCDHA5, PCDHB1, PCDHB14, PCDHB4, PCDHGA11, PCDHGA12, PCDHGA4, PCDHGB2, PCNX1, PCP4L1, PCSK2, PDE4A, PDE7B, PDP1, PEX5L, PFKL, PFKP, PFN3, PGS1, PHF1, PHF13, PHGDH, PHLDA1, PHYKPL, PIGG, PIK3R1, PITHD1, PITPNC1, PITX2, PLCB2, PLEC, PLEK2, PLOD2, PLPP2, PLPP3, PLVAP, PNPLA1, PODXL2, POFUT3, POLR1G, POU4F3, PPARG, PPIAL4A, PPIF, PPM1D, PPP1R7, PPP6R3, PPWD1, PRAP1, PRDM12, PRDM13, PRDM2, PRDX1, PRKAR1B, PRMT7, PRMT8, PROZ, PRR15L, PRR21, PRR23A, PRR7, PRSS16, PRSS22, PSORS1C2, PTF1A, PTH1R, PTHLH, PTPN23, PTPRO, PTX3, PWWP2B, PXDN, PYGM, R3HDML, RAB3B, RAI14, RAMP3, RAPGEF1, RARB, RASA2, RASA3, RBFOX1, RBFOX3, RBM17, RBPJL, RDX, REG3G, RESP18, RFC1, RFLNA, RFX4, RGS12, RGS19, RGS6, RIPK4, RNASEH1, RNF133, RNF208, RNF212, RNF24, RNF26, RNLS, ROBO2, RPA1, RPS6KA2, RSPO1, RSPO3, RTN4, RUNDC3A, RUNX3, RXFP1, RXRA, RXRB, RYBP, SACK1C, SAFB, SBF1, SCN5A, SEC11A, SECISBP2, SELENOS, SELENOV, SEMA3F, SEMA5B, SEPHS1, SERPINE2, SETX, SEZ6L, SEZ6L2, SFRP1, SFSWAP, SH3BP4, SH3GL1, SHH, SHISA6, SHISA7, SHKBP1, SHOX2, SIGLEC10, SKA2, SKOR1, SLC12A7, SLC15A1, SLC17A6, SLC18A3, SLC19A1, SLC1A5, SLC22A1, SLC22A12, SLC22A2, SLC25A12, SLC2A12, SLC2A9, SLC30A10, SLC35C1, SLC35F1, SLC38A2, SLC41A3, SLC43A2, SLC45A1, SLC4A10, SLC61A1, SLC66A2, SLC6A17, SLC6A3, SLC6A5, SLC7A10, SLC9A1, SLC9B2, SLF1, SMAD4, SMAP2, SMIM1, SMLR1, SMOC2, SMPD3, SMTNL1, SNN, SNRNP25, SNRNP48, SNRPN, SNTB2, SNTG1, SNX18, SOCS4, SON, SORCS2, SOX1, SOX11, SOX14, SPACA7, SPACA9, SPAM1, SPATA2, SPATA46, SPESP1, SPSB1, SPSB3, SPTBN2, SRRM1, SSR3, SSTR5, ST13, ST8SIA4, STIM2, STIMATE-MUSTN1, STING1, STK11, STK11IP, SULF1, SULT2A1, SUMO4, SUPT20H, SUPV3L1, SYCE1, SYCE1L, SYNPR, TAF1B, TAP1, TAP2, TAS1R2, TBC1D19, TBC1D3G, TBL1XR1, TBL2, TBX21, TBX3, TCF19, TCHHL1, TCL1A, TENT5B, TERF1, TERT, TESC, TEX29, TFAP2A, TFAP2C, TGFB3, TINCR, TIPE3, TLR6, TLX3, TMEM114, TMEM115, TMEM121B, TMEM130, TMEM151A, TMEM163, TMEM175, TMEM201, TMEM244, TMEM41B, TMEM52, TMEM59L, TMEM64, TMEM79, TMTC1, TNC, TNF, TNFSF10, TNNT3, TNXB, TOGARAM2, TOM1, TONSL, TOX3, TPBG, TPGS1, TPH2, TPSG1, TRABD2A, TREML2, TRH, TRIM27, TRIM29, TRIM31, TRIM44, TRIM47, TRIM65, TRMT61A, TRNP1, TRPM1, TSPAN4, TSSC4, TSSK1B, TTC21B, TTC34, TTL, TTLL6, TXNRD1, TXNRD2, UACA, UBASH3A, UBE2QL1, UBE3C, UBE3D, UBLCP1, UBXN1, UBXN10, UBXN2A, UCKL1, ULBP3, UNC5D, UNC93B1, UNCX, UNKL, UPF2, UQCR11, USO1, USP3, UTS2R, VAMP3, VAPA, VAX2, VCAN, VEGFA, VENTX, VGF, VRK1, VSIR, VTN, VWC2, VWC2L, WASF3, WDR25, WDR62, WDR88, WFIKKN2, WFS1, WNT2B, WNT3A, WNT5B, WNT9B, WRAP73, WWC1, WWP2, XBP1, XPO1, XPO6, XXYLT1, XYLT1, ZBTB2, ZBTB32, ZBTB38, ZBTB47, ZCCHC2, ZFP36, ZFPM1, ZFYVE28, ZIC1, ZIC5, ZIM3, ZKSCAN2, ZMIZ1, ZMYND10, ZNF23, ZNF280B, ZNF420, ZNF438, ZNF439, ZNF44, ZNF518B, ZNF528, ZNF573, ZNF577, ZNF583, ZNF585A, ZNF608, ZNF613, ZNF624, ZNF638, ZNF644, ZNF703, ZNF71, ZNF721, ZNF787, ZNF816-ZNF321P, ZNF821, ZSCAN18, ZSCAN2, ZSCAN4
Column: supp_gr.169011.113_Supplemental_Table_24.xlsx-ST24-Unnamed_4
Caption: Supplemental Material

Paper: PMC4317171 (part 1 of 2)
